Paper: PMC13523778
Source: Rummagene, which extracts columns of genes from supplementary tables. Genes are given as human symbols even where the study used another organism, and not in the table's order.

Column: RA-OLF-D6RA07396D-s001.pdf-0-Target_protein; RA-OLF-D6RA07396D-s001.pdf-14-Unnamed_1; RA-016-D6RA07396D-s001.pdf-0-Target_protein; RA-016-D6RA07396D-s001.pdf-14-Unnamed_1
Genes (9): CA9, HDAC6, CTSK, HSD11B1, BRD4, MAP4K1, PRMT5, FAP, PIK3CA

Column: RA-OLF-D6RA07396D-s001.pdf-1-Unnamed_1; RA-OLF-D6RA07396D-s001.pdf-2-TRPV1; RA-OLF-D6RA07396D-s001.pdf-3-Unnamed_0; RA-016-D6RA07396D-s001.pdf-1-Unnamed_1; RA-016-D6RA07396D-s001.pdf-2-TRPV1; and 1 more
Genes (34): SCN1A, PIK3CG, SCD, BRD4, MME, PCSK9, PRMT5, BCL2L1, FPR2, HSD11B1, PIK3CD, HDAC6, FAP, AGTR2, PIK3CA, CCR9, PER2, CA9, CTSK, PIK3R2, PDE2A, CD274, IDO1, MDM4, SLC6A4, CA2, TRPV1, MAP4K1, GHSR, NOS2, ALOX5, CTSG, SLC9A1, CHRNA7

Column: RA-OLF-D6RA07396D-s001.pdf-4-PIK3CA; RA-016-D6RA07396D-s001.pdf-4-PIK3CA
Genes (14): CTSK, CD274, IDO1, BRD4, NOS2, BCL2L1, PIK3CD, FPR2, CTSG, SCD, AGTR2, SLC9A1, SLC6A4, SCN1A

Column: RA-OLF-D6RA07396D-s001.pdf-10-Unnamed_1; RA-016-D6RA07396D-s001.pdf-10-Unnamed_1
Genes (7): HSD11B1, BRD4, MAP4K1, CA9, PRMT5, FAP, HDAC6

Column: RA-OLF-D6RA07396D-s001.pdf-11-FAP; RA-016-D6RA07396D-s001.pdf-11-FAP
Genes (7): CTSK, FAP, HSD11B1, HDAC6, CA9, BRD4, MAP4K1

Column: RA-OLF-D6RA07396D-s001.pdf-12-Unnamed_1; RA-016-D6RA07396D-s001.pdf-12-Unnamed_1
Genes (5): CTSK, MAP4K1, FAP, CA9, HDAC6

Column: RA-OLF-D6RA07396D-s001.pdf-13-CTSK; RA-016-D6RA07396D-s001.pdf-13-CTSK
Genes (6): HSD11B1, MAP4K1, PRMT5, FAP, CA9, HDAC6

Column: RA-OLF-D6RA07396D-s001.pdf-15-CTSK; RA-016-D6RA07396D-s001.pdf-15-CTSK
Genes (8): BRD4, FAP, CA9, HSD11B1, HDAC6, MAP4K1, CTSK, PRMT5

Column: RA-OLF-D6RA07396D-s001.pdf-16-Unnamed_1; RA-016-D6RA07396D-s001.pdf-16-Unnamed_1
Genes (7): HSD11B1, PIK3CA, HDAC6, BRD4, CA9, MAP4K1, CTSK

Column: RA-OLF-D6RA07396D-s001.pdf-17-Unnamed_1; RA-016-D6RA07396D-s001.pdf-17-Unnamed_1
Genes (7): CTSK, FAP, HDAC6, HSD11B1, PIK3CA, BRD4, CA9

Column: RA-OLF-D6RA07396D-s001.pdf-18-Unnamed_1; RA-016-D6RA07396D-s001.pdf-18-Unnamed_1
Genes (7): PIK3CA, BRD4, HSD11B1, CTSK, FAP, CA9, MAP4K1
